Paper: PMC12313687
Source: Rummagene, which extracts columns of genes from supplementary tables. Genes are given as human symbols even where the study used another organism, and not in the table's order.

Column: fimmu-16-1604271.nxml-Table_2-Gene
Genes (8): CISH SOCS1 SOCS2 SOCS3 SOCS4 SOCS5 SOCS6 SOCS7
